Paper: PMC12851984
Source: Rummagene, which extracts columns of genes from supplementary tables. Genes are given as human symbols even where the study used another organism, and not in the table's order.

Column: Table1.xlsx-cluster_0-gene
Genes (225): EIF4EBP1, TPM1, NEXN, SMYD3, COL5A3, TCEAL3, RAB31, VGLL3, FHL2, PLPP1, MYL9, TP53I11, COL1A1, SHCBP1, THY1, CTHRC1, PLPP3, S100A16, GJA1, MTR, REV3L, PTX3, KCTD20, LBH, MT1G, PDLIM2, RGCC, CNN3, AKR1C1, LASP1, MCM7, CDKN1A, CAV1, IGF1, GREM1, CTSL, ATAD2, IL33, CXCL12, PPME1, TMT1A, ACSL1, TXNRD1, SRPX, MMP2, UGP2, OLFML2B, CLU, SH3BGRL3, MFAP5, EBF3, ECM1, CALD1, S100A10, FN1, MSRB3, NUCLEOLIN, RGS4, ADAMTS4, COMP, FBLN1, CLSPN, RASD1, UCHL1, PSAT1, PDLIM7, THBS1, PTGS1, CSRP1, DPT, CAVIN1, POLR1F, C1orf56, SLC38A1, ASPM, MARCKSL1, ASS1, ACTA2, NUAK1, IGFBP5, TWIST1, MME, LGALS1, MT1E, SESN2, TRIB3, PHLDA2, G0S2, CXCL3, RARRES2, IGFBP7, COL4A1, HSPB1, LIMCH1, CCND2, FHL1, POSTN, TNFSF10, B4GALT1, STC2, DSTN, PHGDH, PDGFRA, LUM, SOD2, JUN, ITGBL1, ZBTB20, RASSF4, MBNL1, SRSF7, KLHL4, LRRC75A, CNN1, AKR1C3, MT2A, MRAS, OST4, HSPB6, TPM2, SCD, LDHA, GAS6, DEPTOR, CEBPA, SELENOW, FBLIM1, PTGS2, NASP, TGFBI, ELN, IFI27, MT1F, C1R, NR2F1, DNAJB4, DDAH1, C11orf96, ZMAT3, PRUNE2, HMGB2, DCN, NUPR1, CFD, LOXL2, MMD, GYPC, FEN1, PALLD, COL5A1, COL18A1, MYL6, F3, CADM3, CDKN1C, RPL22L1, ANGPT1, AMOTL2, GLRX, CYP1B1, BNIP3, UNC5B, GAS1, MGP, PPP1R14A, MT1X, TMSB10, PAPPA, SERF2, EMILIN1, MCM3, SERPINE2, ITGA5, TAGLN, NEFL, RPS27L, RSPO3, SPON1, RAMP1, TIMP1, COX7A1, HES1, SELENOP, PEG10, IGFBP4, PCNA, EMP2, COL4A2, SMC4, IGF2BP2, HSD11B1, MCM5, FAM43A, DEPP1, THBS2, P4HA1, NEK7, HELLS, LTBP1, FLNA, GPX3, DDIT4, APOE, MBNL2, HSPB7, ANKRD1, LMCD1, SMC3, GALNT15, CITED2, ALPL, AOPEP, NME4, VCAN, GLS, ENAH, FADS1, EFEMP1, COL5A2, STOM, GLUL, MKI67, MYLK, ABHD5, PXDC1

Column: Table1.xlsx-cluster_1-gene
Genes (235): CALD1, GLUL, TSHZ2, VGLL3, NID2, FOS, PDK4, PALLD, RORB, ADAMTS5, CHI3L1, CEBPA, SH3BGRL3, TXNRD1, KCNE4, ITGA5, ITGA1, FADS2, CFD, TNC, RSPO3, RASD1, GASK1B, SOX4, COL4A1, PTX3, FBN2, FHL2, CELF2, ITGB1, SELENOP, GPX3, LUM, AMOTL2, MGP, NR2F1, MT1F, LMOD1, SEMA3C, WNT5A, POSTN, ACTA2, COL6A3, IGFBP5, PNPLA2, SLC38A1, C1R, LDHA, TP53I11, ENC1, CBLB, CLSTN1, STK17A, ACTN1, ENAH, CADM3, COL1A1, MYLK, CAVIN1, IGF2BP2, SLC7A11, MFAP4, COL11A1, ELN, SLC7A8, TNFSF10, MYL9, IMPA2, CXCL2, BNIP3, MME, CHPF, GAS1, PSAT1, FLNA, EMILIN1, UACA, DPT, SLC1A5, UCHL1, SGK1, PDLIM1, EBF3, SRPX2, SOD2, NEFL, SESN2, THBS2, DSTN, APCDD1, CDH13, TMT1A, ASS1, TCEAL3, FN1, PPP1R14A, GJA1, ACSL1, GLS, MT1X, VCAN, ANXA2, TPM2, TMEM47, IGFBP7, IGFBP4, OLFML2B, MMD, PLPP1, IGFBP2, ZBTB20, MSRB3, ABHD5, HES1, HSD11B1, TPM1, PAPPA, MT1E, DEPP1, TIMP1, MMP2, ACTN4, GALNT15, GYPC, TES, CCND2, OSR2, ADAMTS4, CDKN1A, PRUNE2, MBNL1, CNN1, TRIB3, RAB31, FADS1, PTGS2, FBXO32, CRLF1, APOE, FBLN1, LOXL2, CSTA, NRP2, EFEMP1, DNAJC15, RARRES2, CD248, TWIST1, S100A10, PHGDH, EIF4EBP1, SERPINE1, CXCL12, STOM, TMEM64, MTR, COL6A1, POLR1F, HSP90B1, CLU, NEXN, REV3L, DDIT4, TGFBR3, LTBP1, KLHL4, THY1, PTGS1, P4HA1, ALCAM, CYP1B1, RPL22L1, MT2A, RGCC, MYL6, UNC5B, PDLIM2, C1QTNF1, CXCL3, COL4A2, GCLM, MYH9, ANGPT1, ITGBL1, COL18A1, DCN, AKR1C1, LRRC75A, CTHRC1, TGFBI, ALPL, SCD, SPON1, RASSF4, FHL1, JUNB, BASP1, CCN4, COL5A3, CDKN1C, CLDN11, AKR1C3, PLPP3, TAGLN, SCG2, UGP2, RAMP1, CDKN2A, DEPTOR, MT1G, LGALS1, PDGFRA, COL5A1, MBNL2, HSPB6, ADRA2A, C11orf96, COL5A2, F3, THBS1, JUN, G0S2, SRPX, MARCKSL1, COXFA4L2, IGF1, HSPB1, CAV1, SAT1, LMCD1, MFAP5, ARL4D, ZBED3, GAS6, PDLIM7

Column: Table1.xlsx-cluster_2-gene
Genes (394): GPX3, PNN, MKI67, MYLK, PPME1, RGCC, C1QTNF1, ASF1B, CD55, BIRC5, ANP32E, HEG1, FOSB, OLFML2B, H1-2, SRPX, GASK1B, MDM2, TCF19, FOS, BARD1, FSTL3, CCDC34, HS3ST3B1, MARCKSL1, ANTXR1, NASP, JUNB, CBX5, CKAP2, SGO2, TYMS, EZH2, RPL22L1, FBXO32, ZEB1, CCNB2, LIPA, USP1, HMGB2, DEK, HES1, LASP1, CAMK2N1, CENPX, MCM10, PIMREG, CDKN1A, SLC38A2, SPARC, CTSB, GLS, CKS1B, H1-1, PRSS23, SERPINE2, CENPK, MMP14, CDCA4, PLPP3, COL5A2, FOXC2, IGF1, CDKN1C, FAM111A, MELK, POSTN, CDCA3, ARHGAP11A, MYO19, KCNK6, PSIP1, CLU, PTTG1, IMPA2, INSIG1, RRM2, EXOSC8, CEBPA, UBALD2, CTSD, GDF15, SYNPO2, SACK1D, ELL2, RPL39L, ATAD2, DNAJC9, PLOD2, RAD51AP1, E2F7, GSN, ANP32B, G0S2, CBX1, SMC2, TUBB, COL4A1, KIF20B, MCM7, HSD11B1, RANBP1, DDAH1, PCNA, PLPP1, NOTCH3, CIT, HNRNPAB, CACYBP, BUB1, ARL6IP1, CHAF1A, PPP1R14A, ASPM, CEP78, SMC3, SULF1, PCLAF, SCD, SKA1, PHGDH, TPX2, HLA-B, LGMN, HMGN2, COL3A1, PTGS1, CENPF, MAD2L1, RDH10, ADAM19, STC2, UBE2S, MT1M, CKS2, RPA3, CCDC88A, H2AZ2, EXO1, HMGB1, SAP30, TGM2, FABP5, MFAP4, CLIC3, CCNB1, NID2, PSMC3IP, RASSF4, DCN, SMS, SELENOP, KIF23, ENC1, NPPB, IRAG1, MFGE8, FMOD, NUSAP1, TUBB4B, STXBP6, CLEC2B, PTMA, SLIT3, GJA1, CDK1, STOM, TOP2A, SRSF7, H2AX, PNPLA2, RASD1, TRIP13, TCOF1, MCM2, ARHGAP22, VEGFA, STC1, KIF20A, CCNE2, CEP55, IFI27, S100A10, ARMC9, PDGFRA, IGFBP5, DUT, UBE2T, RAB31, SEMA5A, DHCR24, ZMYND19, TIMP3, LUM, DIAPH3, SHCBP1, CHPF, PODXL, MMP2, WEE1, SAT1, ORC6, ANKRD11, CDT1, CLDN11, HJURP, SLC22A3, IL6, PEG10, POLD3, IL33, COL5A1, GTSE1, DNMT1, MYADM, PKMYT1, C1R, CDKN3, MMD, LRRC75A, CYP1B1, C21orf58, NR2F1, UHRF1, GINS2, MSH2, BRCA1, RHOB, RPS20, CCNA2, RFC3, FOXM1, TK1, MYBL2, MCM4, EMP2, CAV1, MASTL, CDC20, ANLN, CSE1L, CRIM1, ADAMTS5, RBL1, H2AZ1, SKA2, FBLN2, STMN1, NCAPG2, SLC16A3, FEN1, ACTA2, KPNA2, GMNN, SERPINB2, ITGA2, ALDH1A3, AKAP12, PSAP, B4GALT1, SLC4A7, LMO4, PCDH18, FAM43A, MGP, SMC4, CDC6, HSPB7, LAMA4, NCAPD2, LMCD1, SLC7A8, FGF2, C1orf56, SH2D4A, KNSTRN, CDKN2B, CCN2, TACC3, CENPW, CEMIP, CFD, SQSTM1, SDF2L1, COX7A1, KNL1, TNFRSF12A, TNS1, FAM111B, SPDL1, CEBPD, PRC1, MCM3, ZWINT, DTYMK, AURKB, BUB1B, PARP1, GLRX, THBS1, LSM5, EIF4EBP1, CDCA8, FLNC, LTBP2, ZMAT3, LBH, CLSPN, C12orf75, DHFR, DBF4, CENPM, AQP1, BRCA2, PSAT1, HSPA8, CITED2, GABARAPL1, CBR3, MCM5, EZR, NUCLEOLIN, EPAS1, SOD2, TTK, KIF4A, INHBA, OXTR, FADS1, NCAPG, H1-10, RFLNB, FGF5, HELLS, C1orf198, KRABD1, SPON2, H1-5, CENPU, EFEMP1, HMGB3, RSPO3, SLBP, ADI1, FBLN5, UBE2C, IGFBP3, COL4A2, ITGA3, DKK1, PRRX2, MCM6, ADM, FBXO5, GCLM, ITGA11, MSH6, ANKRD1, CTSK, NUPR1, TENT5A, POLR1G, CENPA, COMP, PRR11, PLD3, TINAGL1, TMPO, CBLB, GPNMB, RARRES2, GYPC, RRM1, FUCA1, F3, CD36, CHCHD10, ACAT2, YWHAH, SLC43A3, GREM1, PAPPA, ADAM12, COL12A1, DTL, H4C3, ANKRD37, KIF14, HIF1A, PBK, TUBA1B, CDCA5, NSD2, DNAJB4

Column: Table1.xlsx-cluster_3-gene
Genes (468): WNT5A, COMP, NREP, AKAP12, SKA2, COL5A1, NID2, HOXC8, SLC7A5, SPHK1, SRSF7, CRIM1, USP53, COL1A1, GPAM, GAS6, SAP30, AMIGO2, GMNN, SPARC, CD55, CTSB, TRPV2, LPXN, WNT5B, AEBP1, IGFBP7, CDA, HMGA2, CD9, H2AX, S100A10, GDF6, UBE2S, UNC5B, PROCR, CCDC80, CBLB, DUT, PTTG1, HSP90B1, DHCR7, SFRP2, H1-10, RPA3, RPS27L, SRPX2, GINS2, SEMA5A, ENPP2, UACA, MT-ND1, HSPA8, TMEM47, TXN, CTHRC1, SOX4, SLC1A5, DEK, LRRC75A, NME4, EFEMP1, PARP1, MT-ND4, SYNE1, CTSD, CDC20, DPP4, MT-ND6, CENPX, CAV1, CLDN11, EMP1, UGCG, ALCAM, RANBP1, GSN, LOX, ADM, PRRX2, ATP1B1, FSTL3, EPHA4, YWHAH, PRRX1, COL5A3, H2AJ, HSPA5, F2R, SOD2, BIRC5, SULF1, ADAMTS1, FOXC2, KLF7, ACTN4, PAPPA, MRPS6, FBLN1, ITGA1, VCAN, ID1, HMGA1, CLMB, ANP32B, CRIP2, F3, LOXL1, VEGFA, NRP1, INSIG1, CD248, EIF4EBP1, NAV3, ANPEP, DNAJC9, PTPRN, COL4A1, ATP5F1E, PHLDA2, HLA-B, H1-2, ITGA3, CLU, CENPK, HNRNPAB, FAP, GPX3, AQP1, P4HA2, ENG, THBS2, FSCN1, TMEM41B, SERF2, DSTN, FBN1, SERPINE2, HSPB1, TWIST1, CCN1, CENPW, PARM1, FLNB, TCEAL9, TMSB10, MT1M, PLAT, GLRX, FOXM1, CD44, NDUFAF8, LTBP1, LOXL2, STOM, CEMIP, NIBAN1, SQLE, ALPK2, CYBA, NEXN, SELENOW, GLUL, MT-ND5, LGALS3, TK1, GASK1B, AOPEP, HMGB2, KCNMA1, CITED2, H4C3, PDGFRB, DCN, MYADM, RHOB, CSRP1, AKR1B1, TGFBI, FLRT2, FTL, ADAM19, COL11A1, SFRP1, FADS1, PCLAF, HSD11B1, ITGBL1, P4HA1, MME, MMP14, SLC38A1, CDKN3, CBX1, FLNC, COL3A1, POSTN, MGLL, COL12A1, CTSK, RPL31, OXTR, CALD1, SEZ6L2, RRM2, SNAI2, SLC38A2, INHBA, MSMO1, SCG2, OAF, TMSB4X, CCDC34, POLR1F, MT2A, IGFBP6, TCF19, KCTD20, CALM2, MEDAG, LMO4, FADS3, FN1, GTSE1, SCRG1, PTGS2, MCM7, BASP1, LAMA4, COL6A1, DDAH1, CDK1, SELENOP, LITAF, UBE2T, COL1A2, CEBPD, SVIP, SCD, MYBL2, FBLN2, SPON2, SLC16A3, MMP2, GADD45A, THY1, CRYAB, ELN, SH3BGRL3, SH3PXD2A, PFKP, GPC4, GLIPR1, CACYBP, LUM, SPON1, MFAP5, MYH9, FST, MYEOV, DST, CLSTN1, ANKRD1, C1orf56, TGFB1I1, GDF15, TCEAL4, CTSL, SERPINE1, MT-ATP6, PODXL, PLD3, CKAP2, FABP5, BNIP3, COL5A2, ITGB5, LTBP2, CCN2, ISLR, USP1, CAMK2N1, GJA1, DHFR, S100A16, CTSZ, LIPA, PDLIM7, ABL2, HES1, MGP, STC2, ID2, C1orf198, PDLIM2, LGMN, ADAMTS12, ITGA11, CYGB, CTSC, TNS1, NID1, SRGN, DUSP23, FTH1, RFLNB, NAV1, COL8A1, ITGB1, ZNF503, NFASC, FMOD, GLS, FADS2, S100A4, SPDL1, FBXO32, PODN, OLFML3, SPTBN1, DKK3, VCL, PLOD2, ABI3BP, LAMA2, CDKN1A, TIMP1, HSPB7, CKS1B, CHCHD10, LBH, SLBP, H2AZ2, HSPB2, RPL12, AKR1C1, TYMS, ITGA2, ID3, RPS20, GM2A, HOXB2, MT1E, CXXC5, THBS1, GPNMB, ELOVL5, RPL13A, IL33, SEMA3C, PTGIS, RPS12, CDH13, TOP2A, CSF1, HSPB6, APLP2, LDLR, UBALD2, ATOH8, ADIRF, SLC5A3, IGFBP4, PTMA, TFPI, SCG5, ITGA5, PSAT1, CEP55, DTYMK, RHOBTB3, LMO7, RPS2, FLNA, UBE2C, PRSS23, CRISPLD2, PCDH9, H2AZ1, PTPRF, FHL2, MT-ND2, NMB, EMILIN1, FOSB, MYH10, STMN1, RPL39L, CENPM, LGALS1, MKI67, CKS2, PSAP, NEK7, COL4A2, CYP1B1, NUPR1, MSX1, MRAS, SLC20A1, MYL12A, CRABP2, DKK1, IGFBP3, GNG11, CHPF, ROMO1, COL6A3, NRP2, RPL22L1, OST4, JAG1, LSM5, RAB31, CDH2, TIMP3, ADAM12, PHGDH, PDGFRA, PCDH18, COX7A1, PDLIM1, SCUBE3, MELTF, MFGE8, PTX3, ANTXR1, LRRC32, KCNE4, CNN3, ACTN1, SLIT3, PHLDA1, CFH, KCNK6, ECM1, CCDC71L, HMGB1, TNC, CDH11, C12orf75, TINAGL1, PTGES, PBK, COL18A1, FOXD1, ATP2B1, CNN1, FBLN5, MYOF, HEG1, SUSD2, PTGS1, PXDC1, BGN, MFAP4, SLC4A7, METRNL, ADAMTS6, B4GALT1, MDM2, ANGPTL4, HMGN2, ARL4A, NQO1, MT1X, ZFP36L1, SMS

Column: Table1.xlsx-cluster_4-gene
Genes (731): MAD2L1, CXCL3, PTTG1, HAND2, CLMN, TIMP3, CCL2, IGFBP7, PDGFRB, HSPA5, FADS3, NAV3, S100A16, SERPINB2, HSP90B1, ST3GAL1, SLC7A7, ATOH8, MAFB, CD9, ISLR, PLPP4, RPL13A, MT-ND6, POLR1G, DSP, TRNP1, IGF1, THBS2, FGF5, TCEAL4, RANBP1, TFEC, ADGRL4, MKI67, TRPC6, CXCL2, RFLNB, CCL4, AIF1, CCL18, CDC42EP3, SFRP1, IL4R, TGFBR1, SLC43A3, MME, A2M, FAM43A, NPY1R, MAP1B, EDN1, HTR2B, HS3ST2, HLA-DMB, PARP1, TCEAL9, LAIR1, SLIT3, PEG10, TOP2A, IL13RA2, CMKLR1, PKDCC, OAF, IGFBP3, CDCA5, LACC1, HACD1, CCDC80, LAMA4, FBLN1, THBS1, CSRP1, TGM2, PLAC9, DHFR, CSPG4, VCAN, WFDC1, POLD3, SUCNR1, KPNA2, MCM4, RASGRP3, PCDH18, CLIC3, DUSP23, SORBS1, AVPR1A, PLPPR4, CTSZ, GUCY1A2, COL6A3, DEPP1, S100A8, HES4, NEK7, MSH2, EFEMP1, TIPE3, AMOTL2, ITGA5, LRRC75A, FLRT2, VEGFA, HEG1, GM2A, PDLIM2, COL8A1, DPP4, LMOD1, ACTG1, NTM, ARHGAP11A, SLC11A1, CSRP2, PDE3A, UBE2S, SASH3, PTX3, PLAU, RAB3B, CRIM1, HOXB2, UNC5B, EZR, MBNL1, LZTS1, SLC4A7, HMGB2, FOXS1, CCDC34, MRPS6, C1QC, ITGB2, HMOX1, FBLN5, PSMC3IP, SRGN, FGD4, LTBP2, FAM171B, SLC6A6, GLRX, SULF1, MELK, TMSB10, ROR1, HMGA1, ATP5F1E, SUSD2, FERMT1, CTHRC1, TNFAIP3, CXCL5, CAV2, SLC16A6, ID3, GRAMD2B, MYOCD, CCL3, SCRG1, APCDD1L, HAS1, MT-ND4, MCM6, STON1, CEP55, PCLAF, LILRB4, DKK1, GLS, COL11A1, PLIN2, PODXL, CD248, AQP1, ID1, CRYAB, SPP1, ALOX5AP, GREM2, FGL2, EDIL3, BIRC5, NOTCH3, ANKRD1, CDA, LOXL1, VMO1, DPYSL3, FAT3, MFAP2, NCF1, MEDAG, CD14, CENPM, PLAGL1, BAALC, GDF15, LILRB5, CD84, SLAMF8, VCL, PDK4, CYFIP2, ALPK2, VAV3, LITAF, TP53I11, TGFB3, MCAM, LILRA6, H4C3, ADGRG1, NCF2, SLC7A5, AHNAK2, MICAL2, STAB1, RPS2, ITGA1, SPHK1, IL33, DTYMK, ITGAM, OSBPL8, NR1D1, DUSP2, AEBP1, CBX1, METRNL, INHBA, TM4SF1, CKS1B, C5AR1, CTSL, ADARB1, FN1, CAV1, JAG1, NUPR1, FILIP1, TSPAN2, SLCO2B1, PLTP, TXN, SLC38A5, PDGFRA, C2, MRAS, KCTD20, RPL22L1, RAI14, COXFA4L2, PLIN4, FOXM1, CD68, TRIP13, CHMP1B, RPL31, FYB1, NPR3, RPL12, GPR183, SH3BGRL3, SSPN, DUSP10, TFPI2, BGN, STK38L, DNAJB4, GPC3, ALDH1A3, TNS1, TNC, SH3PXD2A, ZMYND19, FLNC, ALDH1L1, ANGPTL4, C5orf46, LPAR6, FOS, FUCA1, TIMP4, HSPB7, CCDC71L, ID2, FHL5, CD209, MT1X, ATF3, CEBPD, RRM2, HLA-DRB1, SDC1, KCNK6, SYNPO2, NTN4, FAM107B, CCDC3, EDNRA, SPON2, LOXL2, IFI27, SKA2, FOXD1, CYBA, LBH, SSTR2, GREM1, TGFBR2, SFRP2, SCARA3, SLC20A1, C1orf162, DDAH1, TNS3, CALD1, ADAMDEC1, ADAMTS5, CDC25B, MYEOV, HAS2, ALCAM, SNTB1, CITED2, FLNA, FOLR2, HMGCS1, ALOX5, ADCY4, MGAT4A, PXDC1, CHCHD10, GMFG, ADAP2, CENPU, MYH9, GJA1, SAMD11, COL5A1, SNX10, ADAMTS4, FGF2, IQGAP2, EFHD1, CDH11, B4GALT1, FBN1, WNT5A, NID1, LAPTM5, S100A4, BMP2, TRPC4, BAMBI, RGS1, IL7R, LY6K, CCR1, ITGA2, PODN, CCR5, MSR1, MYO10, STC1, PLPP3, LAYN, CDKN3, LST1, MYLK, MTHFD2, SORT1, SGIP1, COL25A1, STMN1, LCP1, CD74, MEIS2, PI16, AKAP6, STOM, LOX, ITGA11, AURKB, SLC39A8, TK1, INPP4B, MORF4L2, MT1M, VAMP8, IGFBP2, GSN, BASP1, PLK1, ECM1, TCF7, LILRB2, TPX2, GAS1, C12orf75, C1orf56, H2AZ2, LIF, MDK, FSTL3, CCBE1, CENPF, NDUFAF8, VGLL3, ASNS, SESN2, NMB, PTGIS, TRPV2, FGR, DNMT1, S100A10, BST2, ABHD5, PLCXD3, TACC3, MT-ND1, KCNMA1, COL1A2, COMP, MAP4K4, H1-10, HMGN2, DPT, MT-ND5, COL5A3, FABP4, MYH10, ACP5, TMEM176B, FRMD6, CENPX, LMO4, CXCL8, EMP1, CYP1B1, PNN, RDH10, GADD45A, H1-5, ATP8B4, ANKRD37, TENT5A, CD36, SPTBN1, SLC15A3, PRELP, SYNE2, PBK, SIGLEC9, SDS, CLDN11, SHROOM3, LGALS3, CPVL, UGCG, MCM2, DIAPH3, RPL39L, CDCA8, CREB3L1, PPME1, RPS20, ESAM, ARHGDIB, SPI1, DAAM2, KCNMB1, ANO1, PITX2, RPS12, FCGR2A, RGS16, NAV1, PPP1R14A, UBE2C, CYTH4, HLA-B, PSAP, USP1, NES, MT-ATP6, KLF4, ITGA7, GASK1B, H2AZ1, SAMSN1, FSCN1, IL6, C11orf96, FHL1, SNAI2, ARHGAP22, TIMP1, STC2, CACYBP, MXRA5, ANTXR1, NIBAN1, ATP6V0D2, PDLIM5, GPNMB, CDT1, ASPM, TINAGL1, HSPB1, IGFBP6, TNFAIP2, STK17A, CHAC1, TMEM158, COL3A1, AKR1C1, KRT19, ATP2B1, FCER1G, ABCG2, PTPRE, F2R, TSHZ2, ANK3, NFASC, SOX4, MARCO, GLDN, PLA2G7, ZEB2, DNAJC9, CDK1, MMP2, SCG2, CD4, PDLIM3, CRISPLD2, OST4, PAWR, SERPINE2, TFPI, DOCK4, ASF1B, SOD2, MYBL2, F3, SMYD3, MT-ND2, DCN, ACAN, SCUBE3, PGK1, MYH11, GPR84, PIK3AP1, ASS1, FBLN2, SELENOP, CCN2, ENAH, FST, CAVIN1, UPP1, ITGA3, AOC3, BCL2, P4HA2, SLA, COL18A1, E2F7, CHAF1A, H2AX, SORBS2, CLEC2B, SCG5, SH2D4A, TSHZ1, ID4, IGFBP5, HMGB3, CMTM4, FADS1, ERRFI1, SERF2, ANP32B, ENC1, CITED4, LAMA2, LUM, HES1, ANPEP, POSTN, CCN5, RGS4, NCAPD2, TCOF1, HLA-DRA, RACGAP1, CEMIP, FLNB, CENPW, TWIST1, FPR3, ZFP36L1, KANK4, NME4, RGMB, ADAM12, SLC7A11, ELL2, NTRK2, ADAM19, SMURF2, ZEB1, CUL4B, LIMCH1, IER5L, MPEG1, COL4A1, PRUNE2, AMIGO2, S100A9, SLC38A1, MARCKSL1, GPC4, HS3ST1, FILIP1L, SLBP, PTPN6, GATA6, COL1A1, CKS2, RPS27L, PTAFR, APOE, CYBB, CDH2, EPAS1, SELENOW, FHL2, GLIPR1, COL4A2, HMGA2, ACTA2, PRC1, MALL, KRT7, TMEM233, PLEK, HCLS1, MT1E, CDC20, OXTR, SLITRK4, CCND1, CDKN1C, IL17RE, LIPA, CRABP2, GYPC, CXCL12, NR2F2, S100A6, CCNB1, C1QTNF1, PLD3, C1QA, CDH6, ANXA2, ABL2, OLFML3, RHOB, LGMN, ABI3BP, MINDY2, SLC22A3, CPE, EIF4EBP1, CXCL16, SHCBP1, CTSD, DKK3, SLC1A5, MT2A, PRSS23, RBM47, CDKN1A, CYP26B1, NET1, MSX1, IL10, CLU, COXFA4L3, HLA-DQB1, HSPA2, TYMS, FAM111B, PRXL2A, ARL4A, HSPB6, UCHL1, MAF, TNXB, NUSAP1, TGFBI, C1R, FERMT3, FJX1, GDF6, PTPRB, MELTF, YWHAH, CYB5D2, ADGRF5, CREB5, MFAP5, TBX3, CLEC7A, ACTG2, PILRA, DEPTOR, CCL4L2, OCIAD2, PLAT, NID2
